Source: Rummagene, which extracts columns of genes from supplementary tables. Genes are given as human symbols even where the study used another organism, and not in the table's order.

Genes (458): PRKACB SELENOP AXIN2 PRF1 MANBAL PCP4L1 IGFBP4 VPS33B KCNJ4 GBP3 RAP1GAP ETFB KIF1B RILPL1 PRICKLE2 NEMF WDR59 ZNF568 SACS PCDHB12 LIN52 SP9 NOP14 NUP210L CEMIP2 RAB8B UPK2 ACVR1C RPS14 TAF9 GPR88 PPARG SERPINI1 TSPAN31 PPP1CA ARHGAP5 ST8SIA3 KCNA1 ICOSLG TMSB4X AMPH VPS13C TAPBPL PRKCB KCTD17 RPL36A CPNE1 SIRT5 PHYHIP CCK SLC22A5 VPS25 PARD3 PDYN EBAG9 PRKX HTR2A ARHGAP8 BLMH TMEM106C ATP5MF TLE4 ECE1 RPP21 PTGES FEZF2 PHACTR1 FHL2 RPN2 NEDD4L LMBR1L GPRIN3 BCL11B NR4A1 ZNG1A ALDH3A2 MRPL33 PPP4C DGKQ CLVS1 APLP1 STEAP4 CD44 HSPB9 SLC12A5 CNTNAP2 IFNA6 MAD2L1 MTUS1 PYCARD CLSTN1 RASSF5 TMC8 DOLK ITIH3 CACNG4 PDIA3 NTSR1 PPP2R2A MT-ND6 UPP1 SARS1 ESRRG ZEB2 HEY1 MAN2A2 DDX24 NETO1 MPV17 SLC5A2 MED17 WDR44 GLG1 MEIS2 ZFAND2B CTDSP2 RPL38 FXYD6 CD81 SLC10A4 MLC1 STAT1 GNE SVBP SORCS2 PARG NNAT LRRC3B PLTP PTK2 G3BP2 RANBP2 UGGT2 CLIP1 PDGFC KMT5B SPMAP2 RIMS3 ETFA GALNT12 UCHL5 ABCA1 TMEM63B DLGAP4 MAPK1 ALDH5A1 STMN1 CHM NALCN BOLL CNKSR3 DPPA2 RELL2 SFXN1 UBE2G1 SYNGR1 JMJD4 MGAT4A GNB5 PWP2 NCBP2 LUC7L2 PPP1CC MCM6 SYNDIG1L STIP1 NOL6 ARPC2 ZC3H7B MECP2 NUP93 ADAR CAMK2N2 GTF2A2 SEZ6L2 PCDHGC5 PRPF39 RAPGEF5 GJB6 CNN1 SPC24 HUS1 BCAR3 CCL11 SENP3 GPR143 PXT1 NPTN MTRR DDX46 ANKRD40 DCLK3 NEXN ZFP82 MASP2 NAA15 C4A EML5 SMARCA2 KCTD11 SMARCD3 CNOT7 SPINK7 ATP6AP1 RPF1 NRXN2 HASPIN TTLL5 GPRC5A QRICH1 DDX3Y MRPS5 ANKRD16 NDUFS3 PPIL1 SV2A BAIAP2 FOXP3 PVALB ENSA DIO1 TNNT1 KDM5C NPY BMF MACO1 TTC17 KLF16 TSPO PPP3CA CIB2 GNG11 RAB38 DBI GPC4 DRC3 NEUROD6 PLAA SLC31A1 KNCN SIRPA DDX50 TSSK6 GALNT2 PCDHGB4 MTPAP OS9 UBTD2 CSF3 GOLPH3 L3MBTL1 KRTAP5-2 ERO1A IRF2BP2 SMAP2 DRD2 BCR PSAP GUCY1A1 GEMIN4 DDHD2 TBC1D10A H2AC20 HACE1 LONRF2 ADCY2 MOB3C ISL1 SNURF ILF2 HNRNPA1 ZDHHC19 PYGL LRRN4CL AGFG2 DPYSL4 OSTF1 NDUFS4 RBM39 GADD45G PPA2 OSGIN2 EYA1 WDFY3 FBXO31 NRN1 WDR48 FAM3B ALG8 DOC2A GABRD FPGS TESC SCTR ELMOD1 PDE1A CSPG5 MAPK8IP3 SIRAL1 FABP3 RARB ST3GAL1 ARID1B SCN2A RABL3 MCM3 HNRNPLL RAD51 COL3A1 AEN SETD7 KCNAB1 ARPP21 CHKA OAS3 SIPA1 NCALD MRPL3 ARFGEF2 COCH GORASP1 PTBP1 FLT3 PKIB ITM2B MEOX2 GABRA6 NLRP14 DYRK1A FCGR1A DGKB MRS2 PARD6B TIPIN CORO6 AOAH TMEM201 CTSB MYL10 H2AC13 CTAG2 GIPC1 ATL3 SH3RF2 CHD3 YWHAH STUB1 DYM NOVA1 TMEM141 TNFRSF13B SRM HELQ ADAMTSL3 MIF PLS3 ROBO2 IL27RA LGALS4 NKG7 CKMT2 NEUROD2 SRRD UCHL3 RPRM HDLBP ASF1A BCO2 USH1C ITCH SFXN4 MAP1LC3A DOCK10 ATAD2 SCGB3A2 GALNT5 PGPEP1 RAMP1 KLHL6 EMC4 PTPRS LY6E KLF9 GET3 JAKMIP1 SPATA2L TOLLIP ABCD2 RHBDL2 U2AF2 RASGRP2 POPDC3 PPP1R3C USE1 KLF6 TSC22D1 COPZ2 B3GALNT1 IVNS1ABP GAPDH TRAT1 NBN MNT HPCA GFOD2 ENAH TPD52 HOXC13 SLC9A1 ITGB2 KCNK9 GHITM LPL E4F1 CTNNB1 ACTL6A FAM110B DPYSL2 RFT1 H1-2 PTPRJ ID2 CCDC50 SLF2 GNG2 SCN4B SH3TC2 TUBB2A SUPT3H SPOCK3 NAV1 DUOX2 ZXDA DGAT2 DYNLT1 KCNA6 USP29 ACYP1 THOC2 IGSF8 PEX13 ABCC2 KCNMB2 XTBD1 MAPK4 RDH11 RPS23 PCDHA7 PEAR1 GRIA1 SCG2 LSM1 C4B KBTBD8 PPP1R42 P2RY1 ADAM22 RPS15A
Column: Table2.XLSX-1wayanova-uncorrected-Unnamed_64
Caption: sample groups comprised of Drd1a mice receiving STN-DBS, Drd1a mice implanted without stimulation (sham), Drd**2**  Click here for additional data file

Genes (248): UBE2G1 GADD45G ILF2 PRKCB WDR59 MIF ACYP1 SCTR HEY1 KRTAP5-2 BCAR3 HEPH SIRPA STUB1 RTL9 ALG2 PCDHA7 SNCB MAPK4 GOLGA2 CHL1 TUBB2A RAB3A KLF6 GLRB ZFP82 GALNT12 PARD6B PTPRO NBN ENSA MAGI1 ZZZ3 LENG8 ECE1 POMC DRC3 OS9 TUFM KCNMA1 SPMAP2 LONRF1 CNKSR3 VPS33B ARMC8 WDR44 WDFY3 ZDHHC19 GAPDH DAB2IP CTNNB1 AP1M2 JPH3 FYRD1 USP31 FLT3 UPK2 TOLLIP RDH11 TBXT FCGR1A TSPAN3 RPL18 FBXO41 KLF9 MLC1 SORCS2 PRRG2 IGFBP4 GPRC5A EVI2B G6PC3 RAB6A POPDC3 ANKRD16 PARD3 PEX13 AGL RELL2 SCGB3A2 SIRPB1 GBP3 IFNA6 PGPEP1 ABCC2 IPO7 UCHL3 MPV17L DGKQ HMGCR ABCD2 EHF RABGAP1 ST3GAL1 MOB3C ACIN1 SPDEF ANP32A KLC1 RTN3 CEMIP2 KLHL6 ACAP2 ALG8 MRS2 LGALS4 CD44 DCTN1 MED8 CD177 BLMH DNAJC11 ETFA DYRK1A GRN JMJD4 NALCN PPP4C CHGB FEZF2 GET3 MAD2L1 IREB2 IK GPR20 ALDH5A1 RILPL1 SLC2A2 HACE1 ESRRG PPP3CA ADAR USP12 SENP3 ABCA1 TAF6 FXYD6 THOC2 PPP1R42 NEK2 GAL3ST3 METAP1 IRF2BP2 PAIP2B NCBP2 CRYM NETO1 SVBP GNE ABCF1 COQ5 SMNDC1 PPP1CC CLEC5A VPS13C GABRA6 RPP21 OSGIN2 LRRN4CL ITGB2 GNA14 CTAG2 TBC1D10B MAPK8IP3 NAA15 USP9Y PGAM5 DPYSL4 ARHGAP31 PLEKHG3 LGALS2 ATAD2 RPN2 KIF1B FLNB RBM39 ARFGEF2 PPP4R1 DHX37 KCNMB2 EPN2 EBAG9 PTPN13 REXO2 PSMD10 LRRC3B RPL38 PEBP1 GPC4 PTPRJ KLK5 STEAP4 CHD3 ARFGAP3 DYNLT3 FAM168A ATP6AP1 RAPGEF5 USP10 TMEM106C ARHGAP5 HDAC2 TMSB4X LSAMP TSPAN18 SYNGR1 TSSK6 CAPN2 CXCR2 ARHGAP8 SMARCA2 NCKAP1 KBTBD8 SV2A FAM162A ASAH1 COPG1 GSTM4 COL3A1 CPE MRPS5 HSP90B1 LSG1 CDKAL1 H2BC14 RORA PPP2R3A LMNB2 HNRNPA1 KIF17 GOLPH3 ATOX1 RPL7L1 G3BP2 PIK3C2G PSAP KCTD17 KMT5B NAV1 SPATA17 STAT1 CSF3 RREB1 TSPO MACO1 CASZ1 CCL11 USH1C
Column: Table4.XLSX-2wayanova-uncorrected-TREATMENT-Unnamed_66
Caption: (Drd1a or Drd2) and treatment (STN-DBS or sham) as the factors (Supplementary Tables 3, **4**)  Click here for additional data file

Genes (12): PPP1R3C KLHL6 VPS33B NETO1 FXYD6 NBN MAPK4 SORCS2 GAPDH ABCA1 EYA1 DRD2
Column: Table1.XLSX-1wayanova-corrected-Unnamed_65
Caption: had a 6-OHDA lesion of the median forebrain bundle. The sample groups comprised of Drd**1**  Click here for additional data file

Genes (489): RPS15A SLF2 STMN1 PYCARD SEMA3B MNT USP17L2 GABRD ATP6AP1 KCNJ4 ILF2 RPP21 NDUFB10 ABCA1 SEL1L PHACTR1 ISL1 ATP6V1C1 SAMD5 PPP4C MRPL33 CBX6 CDK14 ABCD3 SOCS5 SELENOP EPHA4 DGAT2 VPS33B EYA1 NFIX PXT1 GNG13 HSD3B2 NCAM1 ADSS1 RANBP2 SRP54 GLG1 COPZ2 LMBR1L UNC13D ENSA GORASP1 SLC60A1 NISCH RASSF5 MYBL2 KLF16 POLR3K LSM1 PRF1 LY75 ADAM22 PRKX DSEL ESRRG HDGF SLC32A1 SV2A MGAT4A FKBP15 ARHGAP32 C1R LRTM2 ZCCHC18 RPN2 CD47 CACNB2 CEACAM1 FAT1 STIP1 SMARCD3 PCDHGC5 WNT3A STMN2 ENPP7 TAPBPL EBNA1BP2 ICOSLG ZNFX1 ME2 RPRM OSBPL5 GIPC1 PLTP RFT1 SRM RASGRP2 TNNT1 EP300 SARS1 DPPA2 PLS3 NRSN1 FTMT HNRNPLL F12 FAM110B PPP2R2A PDGFC MED17 FEZF2 NEUROD6 TIAM2 NAGK CSGALNACT1 UBXN2A UPP1 DCLK3 NOVA1 TMEM63B MEOX2 TTC9B TAF3 CAMK2N2 P2RX3 SIX3 ASF1A NRN1 PRR13 SPIRE2 H2AC20 TSC22D1 CNTNAP2 LIN52 TUBB2A HTR1A ZNG1A COL3A1 BCR TCEA1 KLF6 B3GALNT1 RAD51 FARS2 PTN PXDN GPX8 ID2 TCF7L2 MYL4 PDPK1 COTL1 PRPF39 PRSS16 SLC25A25 ADK DPP6 ARPP21 PYGL PSAP PKIB P2RY1 LONRF2 SPOCK3 TPD52 GNG2 KCTD17 SETD7 ZC3H7B RPS14 PCP4L1 MAN2A2 MAPK10 SCHIP1 DRD2 UBE2G1 WDR48 TTC9 FOXH1 AMPH GNB5 MFAP2 CRYAB NDUFS4 RHBDL2 NMNAT3 DGKI GAPDH RRAS2 PCDHGB4 MAPK1 PILRA NBN MRS2 SIRAL1 SLC22A5 DHX15 NEDD4L DYRK1A PPP1R7 PBLD PTPRS SSBP4 ITM2B KIF1C RAB3GAP1 CTNNB1 NPTN DPP9 SNX17 CIB2 GNG11 PSMD13 SLC10A4 APLP1 SLC9A1 RBM42 FMN2 ACACB VPS25 PARD3 PIGO NQO1 ZHX1 GART SIRT5 FXR2 AGFG2 RPA2 PRKCB MECOM ZNF568 PCDHB12 GATC ROBO2 RGS4 PON2 RPF1 USE1 SLC2A13 ERCC8 NKG7 CNOT6L XTBD1 PTBP1 IGSF11 DLGAP4 RPL23 CSNK2A2 SDHAF3 SRP68 SPARCL1 MFAP3L DDX24 RPS3 SHISA5 MPV17 KLHL6 CTSB DGKB FPGS CHKA TNFRSF1B HASPIN UBTD2 LY6E RPL36A ALG8 MYOC COQ7 NEUROD2 TMIGD1 IRGM PTPN5 HOXC13 ANAPC5 LPL COCH HUS1 PDS5A DPYSL2 FOXP1 MT-ND6 GJB6 CD81 USP6NL RAI14 EML1 KCTD6 TTC12 USH1C TAF9 SIPA1 VPS13C KCNK9 RHOB TESC JAKMIP1 ABHD16A CLSTN1 NAA15 SPAG4 TBC1D24 NETO1 EXT2 SACS MCM6 CLYBL RASD2 VSNL1 SORCS2 FABP3 TOMM70 ANKS3 TMC8 FHIP2B SATB2 ADAMTS17 DDX3Y BCLAF1 LUC7L2 MTRR PVALB ECE1 CNRIP1 SPARC ACVR1C FCGR1A PPP1CA CAMK2G H1-2 GUCY1A1 PPP1CC TLE4 PHYHIP DKK3 GNE CLVS1 UBE2F FLG NPY OLFM1 NKX6-2 ZFAND2B PARD6B TTC17 SH3BGRL RIBC1 SLAMF6 DYM CCDC50 SFXN1 NRARP CCN2 RERG CKMT2 PEAR1 UGGT2 TRAM1 SH3RF2 C1QL3 SERPINI1 SLC12A5 HIVEP3 DRC11 TSSK6 BCL11B PDIA3 SERPINB8 MAD2L1 MEIS2 CHM GRIA1 PPIL1 PCDHB9 NUP93 BCO2 FXYD6 PANX1 PER1 GALNT2 RIMS3 CLIP1 SOBP FHL2 MYO5A GPRIN3 RAB8B PLAAT3 PPARG MAPK4 NCALD PARP14 EML5 STEAP4 VHL TMEM141 TRAT1 DGKZ SPINK7 DBI ARHGDIG RPS23 RIC8B DEGS1 SLC31A1 LCA5L TMEM151B CHD3 USP29 PPP1R3C MOB3C UBL3 MC2R DDX46 PSMA7 GPR6 RLN1 MCM3 GCNT2 UCHL5 ITCH ELMOD1 PDE7B DMRTC2 CDC25C PHF10 GALNT12 HNRNPA1 S100A10 TCL1A SORT1 ABCC2 ITGB2 LZTS3 DOLK KCNA6 ZEB2 TM9SF2 PSIP1 PTGES PDYN ARL4A CCK FIG4 ALDH3A2 PDE1A E4F1 ATP5PB SFXN3 CEPT1 SP2 LUZP2 IRF2BP2 IVNS1ABP SRR RAD17 NEXN FNTA KCNMB2 SCN4B SLC13A3 RHOV SPATA2 MAP1LC3A PPP1R15B SYNDIG1L CNKSR3 ELAVL4 ACOT7 NTSR1 IL27RA ENAH RASGEF1B CORO6 DUOX2 ZXDA HPCA ARID1B NDUFS3 FLT3 MARCHF6 WDR13 HSPB9 WASL PSMB9 ABCC1 TBC1D10A PLD3 HES6 KDM5C FAIM GPR88 GNB4 SP9 YWHAH WIPF3
Column: Table3.XLSX-2wayanova-uncorrected-MOUSEfact-Unnamed_66
Caption: type (Drd1a or Drd2) and treatment (STN-DBS or sham) as the factors (Supplementary Tables **3**)  Click here for additional data file

Paper: PMC4460554
